Source: Rummagene, which extracts columns of genes from supplementary tables. Genes are given as human symbols even where the study used another organism, and not in the table's order.

Genes (8): ASH2L CCND1 CTSD ESR1 PAX2 PRKCA PTP4A1 TAGLN
Column: CAS-111-2062-s001.doc-1-Name
Caption: siRNAs (#1, #2 and #3) specially targeting ASH2L are listed in Supporting Information Table **S1**  Tables S1‐S3  Click here for additional data file

Paper: PMC7293091
